Source: Rummagene, which extracts columns of genes from supplementary tables. Genes are given as human symbols even where the study used another organism, and not in the table's order.

Genes (869): TPRKB LSM5 CUTA GNPDA1 TEDC1 KIF11 DNAJB1 NUDT15 HTATSF1 BIRC5 ASXL1 PIF1 SMS INHBA AURKA SPAG5 JADE1 HJURP RHEB IGFBP5 H2AX SUV39H1 KIF14 SAT1 ATF3 MLLT11 CEP57L1 SH2D4A TIMM10 MFAP2 NTMT1 TGIF1 ANP32E RANGRF LMO7 TES RASA1 NDE1 NUSAP1 UNG DBF4 CYTH2 CEP128 CENPL FANCI RAD23A CENPQ KIF20A AMOTL2 ZFHX3 FUS CCAR1 CSE1L ATAD2 KDM5B SMIM30 PPIH SRSF3 ABHD2 HSPH1 PTTG1 CACYBP ITM2C PLGRKT DNAJC9 MMP23B CDC25B RNF5 TACC3 METTL4 CDKN3 BORA ALOX5AP MPHOSPH9 FAM120AOS NUDCD2 SSRP1 PRPSAP1 NOL7 TAX1BP1 SSC4D EPB41L2 PACSIN3 CRAT GTSE1 DCTN3 FZR1 PGP PHF7 TIPE1 COX17 NIF3L1 DBF4B ERLIN1 PLIN3 NAV1 PYCARD INIP ZMAT3 CLSPN NDC1 PALLD DDIT4 PLK4 TSEN15 CUTC ZNF326 UBE2J1 GAS2L1 WFDC2 BUB1B LIN54 CDCA3 CBFB ADD3 ZDHHC12 GRINA E2F7 MGAT2 NICOL1 KIF18B PCM1 CENPO PBX3 EDIL3 CEP295 WDR62 ITGB6 HNRNPA3 NUDT1 CBX5 CALM2 MCUB NSD2 SFPQ EEF1AKMT2 CDCA4 JPT1 CEP85L GAS2L3 CEP131 CDKN2D KIAA0586 BOLA3 KRT19 PHGDH TTF2 CILK1 THAP3 NEK2 APOLD1 ODF2 PKMYT1 SRGAP2B ASF1B PABIR2 RNASEH2A C5orf34 AP1S3 BAZ1B SNRPD1 CEP78 KCMF1 DEPDC1B SLC2A3 CXCL12 ORC6 NSUN7 TCHP PARPBP ARL4D CCND2 NUCKS1 MXD3 KIF4A GLA RANBP1 NEK6 RBMX ARHGAP29 PTGS2 MED7 ZNF93 MGST1 LCORL RTKN2 FTL DAZAP1 RUMY2 TRIM69 CLIP3 SUCO MT2A THOC3 LMNB1 HAUS4 C12orf75 NCAPG CEBPG RASSF1 SPC25 SNRNP40 C18orf54 TRIM59 BRD8 CHEK2 CENPK SACK1D CDCA8 HNRNPA2B1 WBP11 DZIP3 LAMP1 HSP90AA1 NET1 MAPRE1 BARD1 C4orf46 GEMIN2 YEATS4 CDK1 SASS6 CCNB1 DYNLL1 TRMT10A CCDC167 RFC3 SHCBP1 H1-10 KNL1 SLC25A24 NFAT5 NCAPH PPP1R10 VRK1 DTYMK ANXA3 PEX10 HLTF SNAPC1 CBX1 ROCK1 RFC5 CNIH4 HSD17B14 IFITM3 CAV1 UQCC3 SKA2 HNRNPH3 CENPW FAM111A SLC1A3 SECISBP2 TMEM138 FTH1 SKIL CITED2 WRAP53 PGM2L1 RRM2 CHAF1A NSMCE4A CXXC5 THOC6 NUP37 KDM6A KIFC1 PRR11 GMPPB LIMK2 POLR2D MAGED2 TIMELESS BANF1 MYL2 CENPM NFKBIA ATP6V0E1 S100A4 STMN1 SS18 HAX1 NREP EIF5 LDOC1 SKA1 CPAP IQGAP3 MT1E LDAF1 SNX2 CEP250 CENPH GRK6 ZGRF1 ANKRD1 CYCS PKN3 HDGF TRAIP PTTG1IP CENPA HMGB2 PPP2R5D BRCA2 HNRNPUL1 CKS1B ZNF462 PIMREG CHCHD2 CEP152 MZT1 SLC7A5 ERH CIP2A DCAF7 DEPDC1 GRB7 ADAMTS1 GTF2A2 CCN1 ID3 CDKN1A PRKDC HNRNPD GNAQ UNC5B MYBL2 OIP5 RAB40B SPA17 CDK2 ATF4 H2AZ2 CDKN2C HAGH ANKRD10 PLK1 NCAPD2 HAGHL CDC25C CDKN1B GLMP CCDC88A ZWILCH PNRC1 PSAP TMX4 NUF2 CCDC34 ACTL6A GOT1 POU5F1 LUM SMC3 RTL8C UBE2T CEP192 EIF4E DIAPH3 UBE2I MDK SPARC ARHGAP11A MKI67 CAV2 SGO1 PTGES3 KPNA2 KHDRBS1 LRRN1 PSMD1 CD74 DNA2 NUP50 HMGCR KATNA1 NUP35 KIF18A SYNE2 ESCO2 TJP1 EMC9 BLM ECT2 GPRC5A USP1 CCNF AK4 HSPB8 PTP4A2 CYREN PSRC1 ATF7IP KIF2C HMGN2 ATAD5 CAMTA2 FAM110A DDIAS SAPCD2 NAGA CIT HMGB1 PCLAF TNPO3 EMD SBNO1 TOMM40 PARP2 SPTBN1 GAR1 CENPN PKP4 TENM2 NEK3 CKS2 CHTF18 TMEM160 INCENP RAD54L JADE2 VANGL1 KCTD9 FOS JUN KIF2A CCDC18 IKBIP SSNA1 UBALD2 TUBA1C PSMC3IP MFGE8 SRGAP2C HP1BP3 FANCD2 MLH1 SERTAD4 STIP1 MAX DLGAP5 PLAC8 ARHGEF39 SH3PXD2A VDAC3 UQCC2 CSRP2 HYLS1 VBP1 GLRX COX8A SUN2 LSM3 DESI2 TCEA1 ARHGAP33 AATF REEP4 ZFP36 COQ2 APAF1 RTF1 PRRC2A PYROXD1 UACA SMCHD1 DSN1 CHEK1 FANCG NASP FBXL5 WDSUB1 EXPH5 RANGAP1 RMI2 EXOSC8 STAT1 ARID1A KNSTRN BRIP1 CCSAP CD47 DCAF16 RAN VIM RBBP6 CCDC85B NDUFAF3 MTFR2 LRR1 TM7SF2 POC5 APOE TMPO GTF3C5 IMPA2 SCLT1 CEP135 CEP70 SRGAP2 ATF5 AAMDC MRPL51 TBL2 SKA3 USP13 HNRNPR RFWD3 RRM2B MDFIC GPSM2 FUBP1 ISCA2 XRCC2 ACOT7 CREB3L2 MAP3K20 DHFR KPNA4 ARL4C SUGP2 MTHFD2 LENG1 MIS18A H2BC12 R3HDM1 SMIM19 CHCHD10 PHIP WASF2 TAF5 TEAD1 CDCA2 EFCAB11 USP16 PIP4P2 PIK3IP1 SEC22C ITGB3BP LARP1 EZH2 TBL1XR1 GSN H4C3 COIL FAAH TIGAR TICRR TTK NUP98 RAD18 KIF15 PTMS OAZ1 CLDN4 TUBB MAGOHB ZNF85 PHACTR4 PNRC2 H3-3B BRD7 CCNB2 CCN2 TK1 RGS9 RACGAP1 PDGFA GLRX5 HSPA8 PIM3 ANLN NBPF14 NEURL1B CENPC NCAPD3 ESPL1 CCNA2 CENPF MET CKAP2L BUB1 ZWINT IMMP1L GABPB1 TESMIN SUV39H2 UCHL5 CEP85 GYPC HMGB3 ATP6V0D1 RSRC1 SMC2 HMMR UHRF1 TLN2 TROAP ANKRD11 MMAB NCAPG2 ZMAT5 ACYP1 MAP1LC3A ARL4A FBXO34 C2orf69 PLD3 ZMYM1 EME1 STK17B CCDC77 RNASEH2B SAP30 RRM1 PCNT AFG2A TDP1 XPO1 SNRPB SUPT20H CEP20 LDHA CBX3 CDK19 PSMD10 CDCA5 NUP107 LMNB2 FOXM1 CNTRL RABL6 RUVBL1 MAD2L2 FEZ1 DSCC1 PIN1 TRIP13 CAPN6 SPDL1 PRC1 MMP9 MORF4L2 KIF22 DIO3 TYMS PDLIM7 ZNF695 CEP55 FRMD6 LMCD1 EFNA1 DDX39A HNRNPDL DICER1 CMTM7 HMCES HROB CCDC85C SEMA6A MELK IFT74 ELOVL5 GEN1 UBE2S MED21 HNRNPUL2 DEK IGF2BP1 SMC4 MED30 PKD1 CUL1 SLC25A40 FDFT1 SH3BGRL3 CNTROB CDT1 MCM7 COX20 EFHD1 PSMD14 AURKB C8orf88 TLNRD1 RBBP7 CENPE HAUS6 NEMP1 GRN MMS22L FILIP1L TUBB4B FIRRM HACL2 H2AZ1 CDK2AP2 RPA3 PCK2 MIB1 CLU CDC20 STIL USP47 SET MTCL2 CEP44 MVK GSPT1 GINS4 KIF20B CENPP ZNRD2 MAD2L1 LBR HEY1 KIF5B PHF19 ESRP1 HINT2 SAE1 CMC2 ZNF519 MND1 UBTF RFC4 TUBA1B MYEF2 LRRCC1 CMSS1 MIS18BP1 PSPC1 CYB5B ARL6IP1 HES6 LARP1B SLC7A11 ERCC6L NEIL3 PAK4 DROSHA CDK5RAP2 POU2F1 MASTL RNF4 RHNO1 ANP32B CCDC150 KPNB1 NCAPH2 UBE2D2 RAB8A HMG20B TOPBP1 PLTP AUNIP FILIP1 NDC80 CKAP2 VAT1 MARCKS TCIM TNC CANT1 TMEM106C BMAL1 VGLL1 KMT5A PLK2 CCDC14 LSM4 PPP2R5C TMEM234 PSAT1 YWHAH CRABP2 NEDD1 PSIP1 NBPF10 RAD21 TPX2 THOC7 CENPU RND3 HIRIP3 OLFML3 MT1X XRCC4 SNUPN G2E3 PPP2R5E RCCD1 ARMCX1 SQSTM1 RPL39L BCL2L12 AKIRIN2 WEE1 RAD51AP1 DARS2 BUB3 GGH ILF2 AIMP2 AXL POC1A MDC1 FOXP1 MIIP HSPB1 GDF15 BRCA1 EEF2 PRADC1 CDKN2A UBE2C DDR1 MTMR14 CDC27 CALM3 PBK HASPIN FBXO5 KNTC1 ZNF608 RNF26 SMC1A GUCY1B1 FAABTP HSD17B11 RAD54B GINS1 TUBG1 GMNN AURKAIP1 RUVBL2 CEP89 ASPM CLIC3 C21orf58 CETN3 UCP2 TOP2A SMTN MANBA CENPI SGO2 TEX30 KIF23 CCT5 SNRPC CKAP5 LSM8 NUAK2 ERVH48-1 ITPR2 HAUS8 EWSR1 PIM1 ARHGAP19 LIG1 SPC24 PMS2 RBL2 POLQ MCRS1 TMEM237
Column: 13578_2021_541_MOESM2_ESM.xlsx-8vs0-Table_S1_List_of_DEGs_between_cluster_8_and_cluster_0
Caption: [38], KRT15 [39], ITGA6 [40] etc. (Additional file 1: Fig. S4a and Additional file **2**)  Additional file 2: Table S1. List of DEGs between cluster 8 and cluster 0. Table S2. List of DEGs between cluster 7 and cluster 0. Table S3. List of DEGs between cluster 6 and cluster 0. Table S4. List of DEGs between cluster 5 and cluster 0. Table S5. List of DEGs between cluster 7 and cluster 6. Table S6. List of DEGs between cluster 6 and cluster 8. Table S7. List of DEGs between cluster 5 and cluster 8. Table S8. List of DEGs between cluster 6 and cluster 7. Table S9. List of DEGs between cluster 5 and cluster 7. Table S10. List of DEGs between cluster 6 and cluster 5

Genes (1402): KLF5 LGALS1 UQCC3 CEP170 TUBA1A SH3BGRL3 S100A16 SUFU ITGB1 CTSB CTXN1 CLIC4 FLRT2 ROBO1 ITGA1 GLB1 SERINC2 MT-CYB POLR3H CLDN6 OS9 CAMK2G PTTG1IP TMEM131 TCF7L1 MT2A C21orf91 KIRREL1 KCTD12 SIGMAR1 CCN1 NDFIP2 TBL1XR1 SNRPB2 FOXN3 TJP2 PYCARD PDIA5 ITGB1BP1 PEPD MCC CA8 SKIL TRIM24 GABRP SEPTIN8 MAGED2 AFF3 CXCL14 TMEM97 SUN3 SEMA3A LMO2 STEAP3 CYP1A1 C1orf198 LRATD1 ADGRF4 PRR15 TMEM106B BAG3 TNNT2 EVA1A FRMD4B MT1G LUM SLC16A4 TMEM14A PAM STARD13 FXYD3 LITAF PIK3R1 KLK6 TMEM138 DAZAP1 MYL2 MINK1 ARF4 IMPDH2 ZFP36L1 RGS16 EMB MSN CFAP36 MATN2 LRRN4 SYNE2 PDLIM1 TLE1 FXYD5 ZNF385B NUDT14 CDK2AP2 ACYP2 NMB SRC CEP85L ANXA1 CDH1 ALDH1B1 MICALL1 MMP14 APOC1 ROR1 CLMB SSR2 HSD17B14 MET ACTC1 MGLL KLK8 CLDN7 PHLDB2 CDH10 LAPTM4A PCSK5 RPS27L DAPP1 FBLN1 TXN SIPA1L1 BIRC7 ITGB4 PPP3CA SH3RF2 TRNAU1AP LEPROT TAPBP TLE4 POPDC2 ABHD11 MAN1A1 ARPC2 ANKS1A RNF135 THY1 HMGN2 NCOA4 JPH2 ARPC5L CNTNAP2 TUBA4A TAGLN2 TMEM218 CLSTN1 TP53I11 PTPRK TGFBI TCTN1 GLIPR1 ANKRD11 RPS6KA2 ESRP1 PLEKHN1 CRB3 RAMP1 COL4A5 LSS CBR3 MTR AKR1C2 TRIM55 GJB3 GSE1 GRAMD2B COL6A1 KDM5B IFFO2 MPZL2 CDH11 ODC1 CYB5R3 REEP6 NDUFC1 FST PDE4D AKAP9 MXRA8 CTSD KCNMA1 MYO1D PSAP CARD11 SEC11C TUBB DR1 NOP58 CTTNBP2 TKT STMN2 CTHRC1 CPPED1 EIF4EBP1 SERPINE2 MICAL2 SNX2 PRTG L1CAM SCD DUSP10 CCM2 EIF4A2 IRF6 TMEM117 PAPPA2 SLC18B1 DAPK2 TUFT1 PLAGL2 CKS1B PDE7A UGCG PROCR LURAP1L PDGFC SERINC5 LPCAT2 EDIL3 MYRF ILRUN AMD1 XAGE2 CYYR1 PIDD1 WDR86 TMED3 EPPK1 GSTK1 PLEKHG1 ZC3H15 CPA4 COL1A2 PRDX3 BCAT2 ZYX NPPB ITM2B SACK1B HERC1 ADGRA3 JAK1 RASSF4 PPP3CC ST6GALNAC3 JAG1 NOP16 RGL3 TOMM5 TINCR PCDH7 IFI27L2 HCFC1R1 CAMTA2 GAMT ETFRF1 FLOT1 SPRED2 GJB5 HMGA1 CHKA SDCBP PDLIM2 IP6K3 SPARC SURF2 CD44 CFL2 PLD5 TNS3 LMAN1 DNAJB4 FHL3 FJX1 PPL IFITM1 S100A4 JUN CRTAP CTDSPL TNS4 TGFBR1 RPN2 ADGRG1 PDGFRB PDIA3 PAMR1 CHMP4C PFKFB3 SVIL AEBP1 SEPTIN10 BEAN1 MT-ND1 BCAM MAPK13 PFKP GPHN MYCL CD24 SLC3A2 CHAC1 RBPMS2 LGALS3 SLC7A2 TMA7 SV2A CXCL16 STK17B TGFB2 IFRD2 C19orf33 CAMSAP2 HOXB2 CKAP4 LGMN TGOLN2 TMBIM6 WBP2 CNN1 SLCO2A1 PIK3IP1 CREG1 GASK1B EMP3 GUSB TNS1 TCOF1 SLC16A2 RHPN2 HSPB7 DDB2 DDOST DUSP6 COL12A1 HLA-A DGKA MGST3 ACTG1 MORN2 CAPN6 SLC40A1 SLIT3 MACF1 LIMD2 FAM110B PPP1R1C VTCN1 CAMK2D PLAU SNCA GADD45B RBPJ WNT10A WIPF1 PPP1R13L HEBP1 SNRPN SMAGP CGNL1 MSX2 NREP UCP2 SLC1A4 CD74 ARL4C JTB HACD1 TEX2 PKP2 UBE2F TOM1L1 RAB32 CTNND2 CRYBG2 WNT7A PXDN COL6A2 CCDC80 DSG2 HLA-B P4HB TIMP2 RAP2B GUCY1A1 DNAJB1 SLC7A1 SRM ZBTB7B AP1S2 DDAH2 MFAP5 ENOX2 DUSP7 CYBA MAP7D1 LBH ELF1 CD9 MCHR1 PDIA4 CYB5R1 FADS3 FBXW7 HS6ST1 C1orf21 MOXD1 ARL15 EPHA2 KDM4B CHCHD10 TMEM45A PKP3 CDH3 ADA PPIC SMIM14 CAV1 PPP1R35 BNIP3L GALNT10 JUP EDC3 EDNRB FDPS PPIF PDF GJA1 ID3 WDR54 LAMB3 DUSP14 MARVELD2 PARVA SLC4A4 RCC1 HSP90B1 CAPG H2AJ GJB2 MAF PXN MIMS2 SDF2L1 ZFHX4 RHOB ANKRD65 PLTP UCHL3 ASAH1 INPP1 PLAUR TPD52 BEND7 DST CYP1B1 KCNE5 SH3PXD2A WNT5A FEZ1 SEMA3D SLC2A1 FOSL2 P4HTM OPTN TRIB3 RASGRF1 FAM110A JAG2 CALR EFNB1 BMPR2 CD59 GAS1 PJA2 VGLL1 ISL1 UBASH3B TNFRSF21 RNF43 FAT2 PLCXD2 TIMM8B DCTN2 PARD6B LRATD2 SESN2 RSL1D1 ITGA6 COL2A1 TAGLN ABCG2 GRB7 UBE2J1 FAM89A CADM1 MAST4 CLDN9 SYT1 HRAS DUSP4 TAB3 PCSK1N SUGCT CC2D2A LGALS3BP TNFAIP8 ARSI GRHL1 SRGAP1 STARD10 USP53 N4BP1 TGM2 PTS FMR1 DNAJC1 UACA ACBD6 CALU SEMA5A COL3A1 DNAJC25-GNG10 CCDC88A GSTM3 CAVIN3 PMVK APOE DAP AMOTL2 PDZRN3 ARL4D METTL8 CBLC PSPH ASNS F2RL1 NEBL SULF1 AREG OLFML3 WDR37 YBX3 FHL1 TUBB2B NPC2 TMEM79 SLC16A3 ERP29 DESI1 ETHE1 FUT8 COL17A1 PIP4P2 ATF5 SPECC1 PPP2R2B IMPDH1 P3H1 LYPD3 SRSF8 AOPEP MTHFD2L GYPC PBX1 MFAP2 MRPS15 LIMA1 FSTL1 HIBCH SLC7A5 SMPDL3A CAMK2N1 ENPP1 BLVRB SULF2 PACSIN3 RNF126 B4GALT4 EDEM2 NAV2 PLSCR5 RAB31 CCDC14 ENPEP HEPH PLP2 PSME1 GPATCH4 CNN3 VGLL3 NDUFS6 MBNL1 MED13L TBC1D8 SLC5A6 FABP5 IFITM2 S100A9 SEMA4C CSRP1 FKBP7 TPM4 OTX1 DDX21 PHLDB3 STON2 KCNQ5 COXFA4L3 MYH10 PAQR8 CLCN5 NOTCH3 PFN2 FDX1 H2AX BIN1 CCDC74A ST3GAL5 MOB3B PPP1R14B SLC9D1 F11R NOP14 OGFRL1 ANXA3 PIGT GPR137B TIMM10 PLS3 CLMN DACT1 HAND1 SPART AIF1L TMEM200C TLE3 CD40 FGF11 MFAP3L NEXN MATN3 OLR1 RPS17 CCNG1 PCOLCE ERRFI1 PCYOX1 ELOVL5 MRPS12 STS MBD2 ZFP42 SLC6A15 APMAP AXL KCTD1 MAFB APP COL4A6 FBXO2 PRXL2A SLC18A3 PDPN SFRP2 TFAP2B MAN2A1 RPL41 RAB11FIP1 PLOD1 MYL12A NGF NHSL3 SFRP1 RHOU MYLK AFAP1L1 CCN4 TNC ITFG1 ATP2A2 ARMC10 TDRP BACH2 UBL3 EIF2S2 GDF6 PTDSS1 IGSF3 STOML2 EGLN3 GUCA1A PLIN2 ILK IGF1R TIMP1 SDHAF3 TYMP IGFBP7 COL18A1 REEP4 DENR DMKN PAXX PAPPA STX6 PDLIM7 MRPL57 RPL17 RUNX1T1 ADAMTS6 MIPEP KCNJ15 ZNF219 MACC1 PRKCH PIR LPCAT1 C1QBP SCPEP1 BARX2 HAX1 TMEM92 PGM2L1 MUC16 PLXNB1 ARF6 RIOK3 CDKN2B USP11 IER3 RFK EFNA5 TM7SF3 SPINK5 PLOD2 HS3ST1 SERTAD4 MRPL36 CEBPG SELENOM TRPS1 CTSC IKZF2 SDC1 AHNAK CD63 CSRP2 POLD2 SMIM3 MT1M MT-ND2 ITGB5 BLVRA NNMT RNF115 SPNS2 PDIA6 PMAIP1 ST14 SLFN5 TCF4 RNF152 ARHGAP31 SESN3 EBNA1BP2 GALNT3 SLC38A1 MORC4 ATP5MC1 NES HAGHL PRSS16 CYCS SORT1 BLOC1S2 SLC7A7 GM2A ADAM19 CYB561A3 LASP1 SLC35D1 ARL6IP5 CD248 INAFM2 SLC25A37 MMD QSOX1 RIC3 DENND2B MCUB CREB3L1 FRMD6 MMP9 FERMT2 SPEG TGM1 PHLDA2 FOSL1 SACK1H PRKCSH HIP1R PTHLH OLFML2A FAT1 OCLN TENM2 TXNRD1 TACSTD2 CD82 IER5 SNAI2 WARS1 SLC48A1 XPR1 FBLN7 ADORA2B MAP1B DIPK2A FADS2 SERPINF1 RPL22L1 FCGRT SCARB2 EPSTI1 PTPN13 AFAP1L2 SLC35F2 DGKZ CLSTN2 FGFR2 KRAS BAX TPM2 IDH2 SYT17 GIPC1 CXADR CTNNBIP1 IER2 CMTM3 ATP1A1 MEOX1 ACSL3 SFN SLC46A1 NDUFAF8 E2F7 HMGA2 NUAK1 KDELR1 MDK MMP23B ECHDC2 SPP1 WDR43 MRPL52 NEU1 IGDCC3 BTG2 LAMC2 OSBPL3 KIF26B STC2 COA4 TBC1D1 GPC1 WNT6 IL1R1 MPZL1 PGM1 CSTA CD99 FBXO25 PDLIM4 TNNC1 ODAD3 IL4R UCK2 CHN2 CNOT12 WFDC2 FOXP1 VIM ENSA LIMK2 ADAMTS2 LOXL2 CTSL PFDN4 SLK PDGFA PMP22 PLPP3 ACTA2 SLITRK6 TSPAN4 ALCAM HYI KRT17 RAD51C YPEL2 RNF217 ADAM10 RGS12 TM9SF2 GNG12 TMEM191B SBK1 PPFIBP1 SEC23A MTSS1 TBC1D10A SUPT3H HES1 PLEKHG4B TMED9 ALKBH3 FBN1 CALM2 CCDC3 RAB5IF SLC25A17 RBPMS UQCRQ ENG JPT1 PTPRU ATAD3B SLC29A1 LAMC1 GRN GLTP LAD1 ADD3 SNCG ARRDC4 PLEKHO1 TASOR2 IFNGR1 EHBP1 PRICKLE1 PLEKHF2 OSBPL9 TUBB2A CERCAM CBR1 MLF2 HSD3B1 TLN2 FTH1 SAT1 VAMP8 PRPS1 RCN2 TRIM29 SERPINH1 COL4A1 ANK3 ADAMTS18 NUDT16 SLC25A4 C6orf132 RCN1 TNNT1 MPDZ WWTR1 PPP1R14C NET1 PLD3 CMTM6 BZW2 CXCL12 LTB HOMER2 NKAIN4 PTTG1 COL4A2 MAL2 PLXDC2 ATP6AP1 NOTCH1 PTP4A1 H1-0 ACAT2 MBNL2 KIAA1217 GALE CDCP1 ELL2 MT1X CIMAP1B TP63 GPC4 HSPE1 CD47 KLF10 IGFBPL1 AGPAT2 NABP2 CELSR1 DKK3 GPR37 P4HA1 EPHB2 KLHL4 EPCAM NR2F2 NOTCH2 RIMS2 ZNF521 RBMS1 GLIPR2 ST6GALNAC2 PSME4 ESD ADAMTS9 FLRT3 SERPINE1 INHBA PPIB REEP2 MAP1A TMTC2 SDK2 NRBF2 ARHGAP1 PTK2 MYDGF TBC1D2 GGH NUAK2 HTRA1 RAB4A TMEM59 SEPTIN11 SYTL1 SYNGR2 GPC6 NDUFAF2 DENND10 BAZ1A STXBP6 IL32 RABAC1 PYGL NECTIN2 FSCN1 SERPING1 OXTR ALDH3A2 MYO5A CPE MYO1E SCNN1A ARHGAP23 FKBP11 AHR SLC1A1 PKMYT1 EPHX1 IFT81 TCIM SCD5 FNDC3B LTBP3 ANKRD1 PTGES SLC1A3 TMEM40 ITGAV VWA5A TMEM125 CMBL HACD2 GSTP1 PGRMC2 GPD2 SDC2 CENPV ATP6AP2 C6orf141 GAL SSBP3 KIT EFEMP1 MAGED1 KDELR3 STMN1 DSC3 TMEM123 GYG1 ELF3 RGS3 COL16A1 HIF1A VAT1 ZNF385A TIPARP ETS1 RASEF PLSCR1 COQ9 LARGE2 BCL2L1 FAM114A1 OSTC TGFB1 MT1H LIFR TRIM38 TRIM8 FZD2 PGM3 GPSM3 SERTAD1 HSPA5 PHYH FOXP4 TSPAN2 MT-ATP8 PHLDA1 MANBA DHRS2 ME2 SSRP1 CAPN2 CMIP SGK1 CLDN3 RASA3 CCND2 PTK7 EGR1 TNPO1 PPP1R14A NDUFB9 TMEM250 SELENOP TMEM50A DLX2 FXR1 PERP CAV2 HEBP2 FAM107B ATP6V0E2 DSC2 CKAP2L KIF13A ITGB6 ACTN4 SLC2A3 TRAF3IP2 ERF REV3L COL1A1 CAPN1 LGR4 MDFI ZNF83 OSBPL1A LTBP1 NECTIN4 MT1F DUSP11 LMCD1 SIAH2 CLDN15 CPZ CHST15 MARK1 IDS AGPAT3 HAS3 MYC TANC2 TCEAL1 MME ATP6V1B2 HNMT GJB6 ANO6 EI24 EXOC6B SLC38A2 IQGAP2 KIF3B ARF1 PLSCR3 ZDHHC7 ESRP2 ITPRID2 IFI16 RXRA LIPG ZNF503 PTN FSTL3 PLXNA2 MFSD6 NME1 HSPA4L NUCB1 TMEM88 EPB41L2 STK24 DPYSL2 CEP15 INPP4B PLAAT1 DDR1 ITM2C KCNN4 MEIS2 P4HA2 HLA-C MBP RNF144B ETV5 TPD52L1 SLC7A11 ACTN1 BAMBI CARHSP1 TTC9 ADH5 ACTG2 IGFBP3 TMEM254 FAIM DOCK9 NQO1 SLC8A1 PIM1 AMMECR1 SMYD3 NPDC1 MARK2 ARAP1 KRT7 CLTB NUDT4 NIBAN1 SARAF MYL9 HPGD TPM1 SCRIB LMTK3 DUSP5 CLTA NEK7 MSMO1 HAPLN1 MLEC KRT23 RAB25 KRT10 NTRK2 GLRX5 S100A14 BCL7C S100A3 TFRC GPR87 IRF2BPL CALD1 COL5A1 MTCL1 IL1RAP JARID2 SCUBE3 NDRG1 DSP SLC25A39 HIGD1A ST13 LACTB KLF4 C8orf88 EMP2 AKR1B1 NECTIN1 MYL7 LRRFIP2 PSAT1 ZNF618 S100A13 DCTPP1 PARP1 EFEMP2 FDFT1 BID BACE2 ITGB8 GNPDA1 SETD3 JADE1 FERMT1 BNIP3 VASN SSX2IP ALKBH7 RHOD COX14 NIPAL1 ATP2B4 PEG10 ATP1B1 C1QTNF6 EPAS1 CBX6 B2M FAM229B SOX15 SSBP2 FLYWCH2 CCDC8 SDSL INPP5D RAB29 MMP2 EIF5A RBBP8 HES2 ANXA6 RAB7B QPRT FBN2 RAB38 UXS1 ENAH MTUS2 COBLL1 KIAA0040 EGFR KREMEN2 TNF NEK6 KLF6 RAB3IP CDH8 NDNF DMD PLAC8 MAP3K20 KCNG1 CORO1B ADAMTS12 CRISPLD2 SH3GL1 DPYSL3 SEC13 IRX4 IGFBP5 ALDH7A1 TCEA1 FAM204A BBC3 EEA1 SDC3 PLXND1 TACC1 LHFPL6 SVIP LRRC32 CROT BCL9L C1orf210 CMTM8 PLAC9 MT1E ARL4A TRIP10 CASTOR1 GAS6 C5orf46 DYSF MINDY2 SLC6A9 C12orf75 PFKFB4 LMO7 KIF1A PRCP IFITM3 PLEKHF1 TOMM34 BMP1 IRX2 TMEM98 MSRB3 GALNT1 ADGRL2 KLC3 TGFB1I1 MAPRE3 STK10 LRRN1 PRDX4 MYOF
Column: 13578_2021_541_MOESM2_ESM.xlsx-7vs0-Table_S2_List_of_DEGs_between_cluster_7_and_cluster_0

Genes (1858): P3H1 SACK1H TAGLN SNX9 FDFT1 GSTP1 BRCA2 MYOF CCDC18 PPIH CDK6 CDCA7L BLM LAMC1 ACSL1 MT1H LBR LIMK2 CDH1 GALE ANXA3 ANK3 EZH2 NOSIP SRP9 BUB1 FHL3 BACH2 CENPW ANXA6 SUV39H2 SRGAP1 CGNL1 CENPV CEP57L1 IQCE ADGRG6 MATN2 NUCKS1 EFEMP1 STS GEMIN2 NHSL3 ARL4C RBBP8 TMED3 PRCP CREG1 GLIPR2 YWHAH RCCD1 CAMK2D LGR4 WNT7A MT1X MYEF2 GEN1 ODAD3 FADS1 CYP1A1 MARVELD3 SEMA4C PPP2R2B NDUFAF3 FDPS PIMREG TMC4 PACSIN2 HECTD1 UBE2C DOCK9 SECISBP2 ERVH48-1 BTBD3 S100A3 PARG SMC6 CTNNBIP1 AHNAK SPARC ZNF593 CCM2 DKK3 MELK RNF144B KIF18B RTF2 EPPK1 KLF4 SEPTIN10 DGKA SMIM30 TUBA4A ARAP1 TUBB4B C6orf141 COTL1 CRTAP MIIP HTATSF1 ACTN1 VBP1 SESN1 TSPAN4 ITGB8 UFC1 SERPINH1 ORC6 RPA3 IFI27L2 DEPDC1 CTXN1 PARP2 LCMT1 MMD FSTL1 B4GALT4 CD74 CFL2 WWC2 UNG TTC9C OXTR RTF1 RSL1D1 NUP37 ADGRG1 COL4A5 MTUS2 LDOC1 MT-CYB CCND2 HLA-DRB1 CYB561A3 CCDC14 MAFB TGM1 PLXNA2 OVOL2 CLSTN2 CCND3 ARRDC4 RIMS2 CENPE UCHL3 FSCN1 CDC25C KIAA1549 PARVA EXOSC4 PTGS2 PARPBP TMEM92 GAPDH LRATD2 ACTN4 GJA1 C5orf46 LSM8 CEBPD POLR3H RPL24 SMTN CEP57 ABHD2 KCNQ5 HMGB2 PRDX3 PNRC2 CCDC34 ANKRD65 CENPM PLEKHF1 GPC1 PLD5 RAB8A FAM89A TMC7 SAE1 FANCG PLS3 ROBO1 PSMC3 MKI67 SGK3 CEP128 RPL32 CBR1 FST GPN3 TBL2 ALKBH7 CPNE8 PLAAT1 HSPA8 MYRF SDHAF3 MIS18BP1 IRX2 EEA1 SCNN1A JARID2 NOP10 CDKN1B CDKN2C TUBB2B PIR CPA4 PMVK JPT1 ZNF561 SULF1 BEX2 HNRNPR CEP20 PCM1 ITGB1 ITPRID2 IFITM1 PTPRD ZFHX4 ARHGEF39 SFT2D2 FOXM1 SLC38A2 NELFE DDB2 DENND2B ATP1A1 ERCC6L IFT57 UCK2 FLNC HEBP2 JAG2 TMEM125 MT-ND3 YIPF2 VCAN PGM3 LYPD6 NDC1 EFHD1 CTSC RHNO1 UCP2 SLCO2A1 FZR1 TOP2A SUFU CENPI KLF6 CROT NDNF RBPJ PRKAB1 RPL37 BAMBI HMMR RHOD BMP1 FRMD6 PLXNB1 LARGE1 GNB5 SMIM3 PTP4A1 GDI2 KNL1 HERPUD2 SERINC2 HMG20B FAABTP ITGA6 SERPINE1 NIBAN1 CD24 S100A9 PXDN RASA3 PSMD1 HASPIN IRF2BP2 CENPT TUBB2A DLGAP5 ZNF385A ITGB5 PHLDB3 SMARCE1 C21orf58 MSI2 TRIM59 TM7SF3 YTHDF1 WDSUB1 SLC6A15 LSM5 MYL7 DSC3 AGPAT2 NUF2 CDKN1A GYPC TGM2 MTHFD2 RCN1 STXBP6 TMEM50A IGFBP7 TMPO RUMY2 CHST15 SUN3 SMAD2 BCAT2 LGR5 SARAF CDCA4 AKR1C2 TNS1 ANO6 GPC6 CTSD FAM162A PALLD PAMR1 DENND10 MIPEP HAUS4 PDIA6 ADGRL2 CLMB FHL1 RAN ANP32E TMEM88 PTHLH CSE1L LMNB1 NEK7 KLK8 SFPQ CD40 P4HB MICAL2 HMGN2 PPP1R14B TOR3A GUSB RPS18 LARGE2 ATP1B1 ATP6V0D1 SNX14 EPSTI1 PGM2L1 TICRR CENPU HSPA13 KDM6A HDAC5 EI24 NCAPH ILK MXRA5 KMT5A DZIP3 PLSCR1 UQCRQ GINS1 MAPRE1 PTGES SEC23A LACTB WWTR1 VGLL3 RAD54B KRT7 PTTG1IP ETHE1 AREG ABI1 NUP107 SNRPA JUN TTF2 RPS27L SMC4 FAT2 NDUFAF8 RGL3 EVA1A DDX39A PACSIN3 NCAPD2 N4BP2 ADAM10 RPL39L TMEM191B CTNND2 NUP98 ZFP36L2 TBCD SPEG H3-3B TRNAU1AP CEP70 DAPK2 GAS6 HMGA2 CENPK MAL2 CDH11 UBALD2 SLC7A1 APRT SERTAD1 CALU GSTK1 TOMM7 CEP85 NDC80 ZNF83 CAMSAP2 PJA2 SYT1 HSP90AA1 GMNN THY1 TJP2 MYH10 IL1RAP KIF1A ADGRA3 TACC3 OSER1 PRR11 CALD1 TAGLN2 RAD51AP1 MDFI PAIP1 HMGB1 PRR15 TNFRSF10A PLAC9 PTMS SNAI2 ZNF519 TM2D2 FERMT1 ERRFI1 TUSC3 CERCAM TNFRSF21 PIN1 TSPAN13 SNAPC3 XRCC6 CDH3 WDR43 MAMDC2 SMIM19 SYDE1 SMIM14 GPX8 EHBP1 ADAMTS9 ARHGAP5 SPIN1 S100A14 FLRT2 MRPS12 SGO2 HIF1A SESN3 CCNF MT1G IQGAP2 MTCL2 FNBP1 TESMIN LBH RAB4A LHX1 CNTROB HNMT UBB LYPLAL1 DIAPH3 TMEM79 SLC7A5 STMN1 PSME2 FAM50A SESN2 WSB1 NOP14 DST LTBP3 EVA1B IMPA2 NUSAP1 EFEMP2 IRF2BPL KLF5 ARSI CEP44 CARHSP1 MFAP5 GFER FAM174C CAPN1 AGTRAP BORA KIF26B ATP6V0E2 SMPDL3A ASPM MT-ND2 GUCA1A PTP4A2 RECK COQ2 PYCARD ACADVL RAB38 SH2D4A TMEM40 IL32 RGS12 MAD2L1 VTCN1 SLC7A2 MYBL2 CTSL CAPN6 HJURP BARX2 MACROH2A1 PLAU HNRNPA2B1 CDK1 TYMS FUBP1 ZNF738 NFE2L3 LMAN1 RPL19 KCTD9 CMC2 PLXND1 BCL2L12 CELSR1 WNT10A SKA2 ALDH1B1 POGLUT2 HERC1 SDC3 CDC42EP1 C2orf69 TMEM243 ACSL4 CDH10 ROR1 CIP2A ABHD12 MAP4K4 WBP11 NOTCH3 SVIP IKZF2 SLC20A2 REEP4 GLTP KLHL4 TNC AFAP1L2 CLTB ARL15 LMTK3 DBF4B EMB CTPS1 CAVIN3 TARS3 LRRN1 PTPRK RHOBTB3 PKMYT1 FADS2 ARLN PDZRN3 ATP6V0E1 DACT1 RPL41 AMD1 SLC18B1 FKBP2 STEAP3 SLC4A8 MARVELD2 KNSTRN HS6ST1 MEIS2 SCLT1 HLA-B RASGRF1 PTK7 PMAIP1 ST3GAL5 ZWILCH SERINC5 SLC2A1 CDC25B SLC16A3 ARMC10 KCNJ15 RTKN2 SLC4A4 COL1A2 HES2 LGMN NEK2 TPR EPHB2 TTK CENPF POPDC2 SFN HSPB8 DEPDC1B ABLIM1 NEBL GDF6 AHR COX7B HLA-A PPP2R5D FGF11 CEP78 EEF1AKMT2 ITGB6 PAWR ZDHHC1 PPP1R14A GABPB1 CALR GJB5 COL4A1 OSBPL5 PLCXD2 CCN4 C4orf46 KATNA1 CEP192 HSP90B1 NUAK2 SEMA5A PFDN4 PLOD2 RFLNB PSMG2 TRIM29 ANKS1A TM7SF2 SGO1 ASF1B NECTIN1 MTSS1 JADE1 KREMEN2 RIOK3 MTHFS NEIL3 MPHOSPH9 TOM1L1 PMP22 NDFIP2 DHRS3 ADGRF4 BTG2 IL1R1 LYPD3 KCTD12 DCAF7 MVD IFI16 ELL2 LIFR F2RL1 RPL17 PTS KIF5B PDIA5 FAT1 EMC9 FSTL3 PDE4D FKBP7 MT-ATP8 TEAD1 SNRPN NTRK2 PRXL2A LTBP1 SETD3 NDUFB1 DSC2 COL6A2 PLIN2 KDELR2 SNCG COL16A1 FUOM FBLIM1 PHLDB2 TNS4 PPP1CC WEE1 FUT8 CAPN2 TRIP10 CCN2 RBPMS2 SUGP2 BIRC7 CTTNBP2 LCORL RPL23 CDC27 GNB4 KRT10 NIF3L1 LUM ADH5 PSMC2 OIP5 PFN2 GPC4 EPB41L2 FBXO5 GPATCH4 RNF217 VPS35 FOXO1 RHOA MAPK13 GDF15 CREB3L2 CBLC PTGES3 TUBA1B RGS3 LSM14A TRIM38 S1PR3 BUB1B KDELR3 SLC25A39 KIF20A ADAMTS18 KIT FIGN SLITRK6 LHFPL6 SGK1 PIP5K1A CTSB OLFML2A TNNT1 NDRG1 HNRNPH3 ENG PCDH7 GPR87 MESD MGAT2 PPP2R5C TGFBI MYCL STX6 GABRP CHKA WDR45 REV3L RPL31 NUDCD2 SLC38A1 SDK2 PRPSAP1 MED13L MTMR14 RAB7B SRSF8 FANCD2 CPAP FOS BMAL1 MFSD6 ADAM9 PLOD1 ZMYND11 SRI TMBIM6 NEDD1 RNF115 CD99 ITGB4 IDH2 HNRNPUL1 NES PPP3CA SERPINF1 LPCAT1 CXCL16 SDC2 TDP1 MPZL1 PAQR8 AXL CNTNAP2 AGRN MYL9 ASPSCR1 CREB3L1 CKS1B LGALS3 AK4 MAPRE3 ODC1 CCNG1 RAMP1 MDC1 SNCA SDCBP FXR1 BICD2 CKAP2 ARHGAP31 CDKN2D MYL2 BAG3 EXPH5 PPP2R3C ZFYVE16 CDKN2B UBL3 FAM171B TIMP2 PTN MPDZ TBC1D2 TXNL1 RFC4 KIF18A EFCAB11 PKP2 FBLN1 ATP2B1 RUVBL2 ZNF503 TFRC PEF1 PSIP1 PSMD4 PRKCH SORBS3 ZFP42 PDGFC DUSP23 UBE2Q2 TRIM55 TBC1D10A G2E3 RBMX TNS3 H2AX PTPRU OTX1 NPPB ITFG1 TTC9 IFI27L1 MORF4L2 GOT1 COL3A1 CIT FJX1 STK24 RPL22L1 MZT1 HLTF IGDCC3 SAT1 TJP1 RPL12 ECT2 CHTF18 MSRB3 LRATD1 CAPZB FBLN7 ARMCX6 GAMT FBXW7 CHST12 MPZL2 CLMN CCDC3 PKIG PBX1 NEMP1 RNASEH2A SKP2 AATF CANT1 NEURL1B INPP4B CLCN5 SEMA3A ATP6V1B2 SPC24 ST7 THOC6 JUP LAMC2 UGCG MCRIP1 ACSS2 FRMD4B CD9 MMP2 GABARAPL1 ADAMTS6 PIK3R1 RND3 IQGAP3 SLC25A24 COX14 FXYD3 LAMB3 DEK BIRC5 PRICKLE2 SFRP2 ARHGAP11A PDXK SRC TIPE1 SLC9D1 PPP2R5E ACOT7 HOMER2 FXYD5 MMP9 CENPO MYO1D NBPF14 MSX2 HOXB2 PPL IMP3 RRM1 PIGK SNRPB2 TPX2 CHRNB1 IGFBPL1 SCARB2 MOXD1 HCFC1R1 CCDC80 LAD1 MIS18A AFAP1 LRRFIP1 SLC2A3 RASSF1 CYB5R3 WDR62 COBLL1 PLEKHO1 TACSTD2 CEP15 PLK1 PLP2 SASS6 VRK2 PLTP SLC18A3 SLC46A1 RBM42 MDH1 ZFYVE21 DLC1 NOTCH1 CYYR1 EPAS1 NNMT TP53I11 EME1 SMC3 MT1F RUNX1T1 LGALS1 ARF1 LSM3 MLEC VDAC3 TMEM123 MYDGF DPYSL2 AURKA GNAQ WNT5A BAG1 NPDC1 AP1S3 SLC25A1 CENPC EGLN1 RBMS3 CYB5R1 AHCYL1 CDH8 DSP ZMAT5 PEAR1 HSD17B11 CCDC51 MINDY2 HEY1 DUSP11 COXFA4L3 PCSK5 KIF23 HACL2 PPP1R14C SUCO COL12A1 NGF SUPT3H COMTD1 GAS2L1 HIP1R BEND7 NECTIN2 PAPPA PDE4DIP TROAP CADM1 PYGL PCSK1N ACAT2 PYCR1 COL17A1 NR2F2 AFDN INPP5D DLX2 TMED5 KIRREL1 GPR137B IFITM2 MARCHF3 DNAJC1 RPS17 AIF1L PAK4 FAM229B TMEM14A LMO2 ATF7IP SFRP1 FAM110B CDK16 CALM2 MXD3 DYNLL1 MASTL UBTF ERLIN1 PDE7A ARFGAP3 TNNC1 SUV39H1 LURAP1L TFAP2B LOXL2 PHLDA2 EDNRB MARCKS BRD8 HAS3 NUDT4 RHEB KIF2C SERTAD4 CAST DSG2 CHN2 TNPO1 C8orf88 CA8 WIPF1 H2BC12 CDKN3 TPM1 NICOL1 INAFM2 TRIAP1 CLDN9 DTYMK SNX5 TGFB1I1 RPS6KA2 SUN2 TPM2 TEX2 COA4 CD248 FLYWCH2 PDIA3 RAB3IP HS3ST1 NOP16 PDLIM4 RRS1 EIF2AK4 SPATS2L DDR1 CRAT PERP TMEM245 ZNF431 SEPTIN7 DAPP1 TPD52L1 MAPKAPK3 CRB3 FZD2 SERPINB6 TMX4 WDR37 CLDN7 IMPDH2 HYLS1 CCDC82 FBXO2 TCIM CKS2 GPSM3 NCAPG FABP5 PRTG PEG10 PSME1 KIF22 MAP4 EPHA2 CDKN2A MIB1 POU2F1 HP1BP3 UBASH3B CCT5 ZMAT3 SEC22C SAPCD2 LIMS2 NFU1 SRGAP2C SFXN1 GLIPR1 PRPS1 MYO1E COL5A1 ASAP2 H1-0 ACTG2 SS18 VANGL1 CHCHD10 ASAH1 DBN1 MIMS2 ATP2A2 MACF1 FTH1 RAB31 CCDC88A NRDC SUPT20H EIF4E DAP GALNT1 MINK1 RASEF TPM4 CASTOR1 VAMP8 NRBP1 NFATC2 INCENP RAB40B PSMB3 RPS8 KHDRBS1 RCC1 IER3 BARD1 PLEKHG4B H2AZ2 ILF2 UBE2T MBP HNRNPA3 CAMK2N1 GJB2 MACC1 LMCD1 RPL29 IL11 LEPROT FANCI CEP295 VEZF1 DBF4 TGFB1 PPFIBP1 SACK1D DCTD ALCAM RACGAP1 OPTN CSTA ESPL1 ANLN SCD5 SPINK5 NCAPD3 NBDY AKAP9 HABP4 TCF4 RPS28 USP1 RPL35A PBK STIL IGF2BP1 ZNF326 NOTCH2 UBE2S SYTL1 RHPN2 ZNF608 STARD13 COX7C LPP HTRA1 TGFBR1 TUBA1C FGFR2 C1QBP AEBP1 SNX24 PLEKHG1 CNN3 CAPG RBPMS SKA1 RPS11 MXRA8 CCNJL LIMS1 BCL2L1 CD82 DMKN AAAS GUCY1B1 COL4A6 GPSM2 DHFR TMEM254 SEPTIN11 SKA3 TASOR2 CNN1 KCNE5 CKAP5 SVIL TLE3 DECR1 CKAP2L ESD NSUN7 ITM2C LIMA1 SMS TSHZ3 ITGAV FAAH ZWINT TMEM97 DESI2 CDCA8 SEPTIN8 KIF15 PLIN3 DPYSL3 GASK1B GJB6 TMEM200C CEBPZ TBC1D1 ACTA2 HLA-C ACSL3 PTDSS1 CEP55 CUTC UXS1 MYLK SULF2 MME ST6GALNAC3 RPL6 CPZ TYMP MCC AAMDC IRX4 KIFC1 GIPC1 MAFF EFNB1 ST13 ADAM19 TMEM45A PSMD10 RFK GGH PTK2 ZMYM1 PPM1B ARL6IP1 DCTPP1 C12orf75 SCUBE3 C1orf198 EZR ANKRD1 SH3BGRL3 ETS1 SMC1A EXOSC8 CDCA3 CYP1B1 CBX3 KCNMA1 USP11 TM9SF2 HOOK3 MAN1A1 EXOSC5 TUBG1 KDM4B GAL KRT23 CDK2 TRIM8 PLXDC2 USP53 ANP32B BLCAP LIPG SLC35F2 KCTD1 SEPHS2 NET1 TP63 KCNN4 PCYOX1 PDLIM7 SLC29A1 RBL2 RAC2 SEC11C HES1 LYPLA2 SLC36A4 CSTB ELF3 VASN RXRA HAUS8 GAS2L3 PLPP3 NEK6 CLSPN CENPN IGFBP3 DICER1 F2R ST3GAL6 CYB5A DDAH2 PIF1 TRPS1 DUSP4 CACNA1C RAB29 GALNT7 GLB1 RNF26 RNF152 RANGAP1 BMPR2 TBC1D8 TNFAIP8 LAPTM4A APOLD1 STK3 NME1 MAST4 NCAPG2 H2AZ1 SSPN FBN2 ZYX CCNB2 MORF4L1 HYI TIMM8B ST6GALNAC2 CNTRL IKBIP CLIC4 CDK2AP2 TLE1 VRK1 SH3YL1 RAD21 ASXL1 LSM4 ADA PDHA1 ISCA2 PSRC1 NASP TINCR NT5C2 BID SHCBP1 CALM3 ATP2B4 AKIRIN2 CD63 SMYD3 ENSA CDK19 MT-ND1 C19orf33 HIRIP3 KIF20B TRAIP IGFBP2 CENPA CKAP4 PHIP CNOT12 TUBB TDRP ENAH HACD3 ARSD MARK1 TENM2 DNAJC8 PIP4P2 TBX3 SLC5A6 BLVRA CCDC85B SHB IMPDH1 SRGAP2B GTSE1 NEU1 PAXX TMSB4X SOCS2 RBP1 ADORA2B HACD2 DCTN2 EMP2 DPH2 HSD17B7 COL1A1 NUAK1 SORT1 RCN2 EPHX1 GM2A FAHD2A WNT6 MTR FERMT2 CTNNB1 GADD45B COL18A1 CSRP1 NDE1 TMEM117 OSBPL9 PRC1 TANC2 CYSTM1 SUSD6 SMCHD1 TMA7 BACE2 MUC16 ZNF219 EMP3 CEP63 RNF43 AURKB PGRMC2 SPECC1 CXCL12 SPAG7 BOK DYSF HMGA1 CUL1 PDGFRB NECTIN4 KPNA2 GUCY1A1 RAB25 VIM IFITM3 SLC25A37 TOMM5 SSBP2 HAPLN1 SCD POC1A H1-10 CENPL BCAP29 GALNT6 FEZ1 PTTG1 SLC16A2 MAF RGS16 PCMT1 SPAG5 ZFPL1 CLDN15 TMED9 HMGB3 CEP170 HAGH ADAMTS2 EGLN3 TGOLN2 SEMA3D KIF3B KRT17 ADD3 FAM114A1 PPP3CC LIMD2 ECI2 PFKP SLC16A4 NPC2 L1CAM BANF1 TNNT2 AOPEP TACC1 USP12 PCYT2 ATP5MC1 SACK1B RHOB FBXO30 YBX3 GJB3 CDC20 IER5 KIF2A INPP1 SLC8A1 KIF14 LGALS3BP CDK5RAP2 SLC40A1 SPC25 GAS1 UQCR11 CCDC74A BIN1 RIC3 TUBA1A LIG1 SCIN ABRACL CCDC77 CCNA2 ENPP1 NUCB1 TAX1BP1 KRT19 FBXL5 RASSF4 CDCP1 COL2A1 CLTA FLRT3 UBE2J1 CTR9 CD59 PAPPA2 PHF19 FAM107B NDUFB9 MAP1A DUSP14 SERPINE2 ITGA1 PCNT PCOLCE THBS1 PPP1R13L ATAD5 WDR54 MICA ASAP1 SELENOP REEP6 MT1E SPP1 GTF2A2 PKNOX1 ARHGAP23 BUB3 STMN2 ODF2 RHOU ENPEP RNF5 SLIT3 PPIF OLR1 HACD1 TCEAL1 BLOC1S2 HAND1 IDS ZNF385B MAP1B RAP2B MYC COX17 TRIM24 ARHGAP33 SBK1 AZIN1 RBMS1 MCUB COL4A2 MEOX1 CNIH4 GALNT10 MSN TK1 PIDD1 NACA FADS3 MT2A GRHL1 KIF11 PLSCR5 P4HA1 TCOF1 GREB1L C21orf91 DUSP6 GRAMD2B LMO4 HRAS SLC7A7 CLTC PHETA1 ZNF93 IRF6 RCL1 KIAA0040 OLFML3 IAH1 ACTL6A DHRS2 ID3 ACTR1A CACYBP EPOR GPR37 RRM2 CRISPLD2 TMTC2 CEP89 APAF1 CCNB1 MAGED1 DNAJC25-GNG10 LASP1 HSPB7 STIP1 PARD6B CFAP36 UACA PLK4 NAV1 MTFR2 PDLIM2 APOE NUDT1 SNAPC1 C1orf21 NUDT14 YIF1B ST14 TRIP13 SYT17 CMTM8 JAG1 SPTBN1 RNF4 SYNGR2 TAB3 SDC1 HNRNPA1 CLDN3 CETN3 RPS12 NSD2 ITM2B C5 CBX1 DESI1 GPHN LDAF1 SDF2L1 CENPH HNRNPLL SLC35D1 TLNRD1 NREP CXADR PHGDH CBX5 SRM FCGRT NKAIN4 STARD10 LRR1 SP3 ADAMTS12 FDX1 NCOA4 XBP1 CDCA5 SESTD1 TLN2 LRRN4 BCAM FOXN3 OSBPL1A ADGRL1 HNRNPDL TSPAN15 ISL1 TGFB2 ARFIP2 TIPARP SLC25A4 IGF1R INHBA KIAA0586 PPP1R10 SOX15 P4HTM GALNT3 BRIP1 EGR1 RAB32 REEP2 PTPN13 EDEM2 AFF3 APP ATP6V0B DENND5B KLK6 IGSF3 STON2 CDCA2 C1QTNF6 SMC2 COL8A1 SPDL1 SPART MMP23B LITAF MATN3 TXNDC12 CXCL14 B2M LMNB2 RAB11B TUFT1 FLOT1 PCBP4 EGFR METTL8 ACTC1 KIF4A AKT1S1 ZNF521 RARG CIMAP1B RPL34 HEBP1 RBBP7 ELOVL5 KLC3 LARP1B PLAC8 HOMER3 C1orf210 CLU REXO2 MAD2L2 MAN2A1 JPH2 HMGCR SHISA4 CC2D2A
Column: 13578_2021_541_MOESM2_ESM.xlsx-7vs8-Table_S5_List_of_DEGs_between_cluster_7_and_cluster_6

Paper: PMC7824938 (part 1 of 2)
